Source: Rummagene, which extracts columns of genes from supplementary tables. Genes are given as human symbols even where the study used another organism, and not in the table's order.

Genes (75): ACE, ADGRL4, ALB, ALDOA, ANPEP, APOA5, APOC2, APOC4, APOD, APOH, APOM, ART3, B3GNT2, BLMH, C1orf56, C4BPA, CAMP, CAT, CCDC126, CDH5, CFB, CTSL, DSC1, ECM1, EXTL2, F10, F2, FAH, FN1, FSTL1, GALNT5, GATA5, GGH, GOLM1, GPLD1, GSN, GSR, HSP90AB1, IGFBP7, ITIH2, KLKB1, L1CAM, LAMP1, LBP, LDHA, LDHB, LGALS1, LINS1, LMAN2, LSAMP, LYZ, MASP1, MMP2, MSN, NEO1, NRDE2, PEPD, PFN1, PVR, RAPGEF2, RBP4, RNASE1, RTN4RL2, SPP2, SSC5D, STC2, SUN3, SUSD5, TKT, TMEM198, USP19, VCAN, VNN1, VWF, XPO4
Column: copd-17-2871.nxml--Protein-Coding_Gene_Name
Caption: of healthy participants, of which 79 were DEPs, with 18 upregulated and 61 downregulated (**Table 3**)  Serum Proteins Differentially Expressed Between Patients with Stable COPD and Healthy Control ParticipantsCAMPTMEM198VCANCCDC126HSP90AB1ALBGALNT5CDH5RNASE1APODLBPMMP2C4BPALGALS1APOHMASP1RBP4RAPGEF2F2FAHGGHPEPDANPEPGPLD1LAMP1F10APOMACEGSNSUN3ITIH2MSNKLKB1PVRLDHBCATECM1PFN1ANXA2P2LDHAXPO4CFBDSC1ALDOAAPOC2SSC5DGSRAPOC4BLMHIGFBP7CTSLMENTSPP2NEO1EXTL2TKTIGKV6D-41LINS1LYZUSP19GOLM1FSTL1GATA5VNN1FN1VWFL1CAMRTN4RL2B3GNT2LMAN2LSAMPSTC2NRDE2APOA5SUSD5ADGRL4ART3

Paper: PMC9675428
